Paper: PMC4523436
Source: Rummagene, which extracts columns of genes from supplementary tables. Genes are given as human symbols even where the study used another organism, and not in the table's order.

Column: v1.xml-Table_2-Gene_symbol
Genes (12): CFB, CYP1B1, FGFBP1, IL6, LCN2, MUC1, PCK2, SASH1, SFN, SLC1A4, TIMP2, ULBP1
